Paper: PMC4465182
Source: Rummagene, which extracts columns of genes from supplementary tables. Genes are given as human symbols even where the study used another organism, and not in the table's order.

Column: main.nxml--Gene_name
Caption: out of frame peptides were discovered (Lin et al., 2007, Wang et al., 2005). **Table 3**  Top 10 most significant sarcoidosis clones, clone name, gene names, adjusted p values (q-values), AUC, sensitivity and specificity, confidence interval (CI)CCL21Metap 1RNAP IICLI_3190TNFRSF21CD14DNAJC1APBB1FGFBP-2SH3YL1
Genes (7): APBB1, CCL21, CD14, DNAJC1, FGFBP2, SH3YL1, TNFRSF21
